Paper: PMC8585920
Gene lists read by software from the paper's tables and supplementary files (Rummagene). Names were converted to human gene symbols, whatever the organism studied; row order is not kept.

Column: 41598_2021_1475_MOESM1_ESM.docx-0-Gene_Name
Caption: Supplementary Information
Genes (5): CXCL12 MAPK1 CXCR4 EGFR FGF2
